Paper: PMC4388338 (part 2 of 2)
Source: Rummagene, which extracts columns of genes from supplementary tables. Genes are given as human symbols even where the study used another organism, and not in the table's order.

Column: pone.0118931.s006.xlsx-TableS3-Unnamed_4
Caption: gene expression levels in cells cultured with bFGF or FGFC in long-term culture (S2, **S3**)  List of 2,204 probes exhibiting reduced expression (by 2-fold or more) under FGFC culture conditions compared with bFGF culture conditions.H1 ESCs were cultured in E8 medium with either bFGF or FGFC for 30 days through 10 passages. The full array data set was deposited in the GEO databank (GSE55428).(XLSX)  Click here for additional data file
Genes (939): OR51B6, APOBEC3A, TRDN, SPACA5, KRTAP4-2, BOD1L2, ODF4, OR13C5, NAA35, ACTA1, CLTC, GRPR, COL4A4, GBX1, GRIA3, C2, ADGRG5, ADAM21, HEATR4, SDR42E1, DEFB134, DOK6, HEPACAM, CCN5, CEP126, ANXA13, CCR3, ZBTB20, OR1L4, AFF3, GLB1L, BPIFA1, SPMAP1, CUBN, SUSD4, SLC4A10, MSLN, TMEM63A, OR2T12, CFAP47, C16orf96, DNER, SLC6A20, LGALS14, UTY, ZSWIM2, GPR22, LEFTY2, SASH1, EBF1, IL20RA, CCDC80, ALKAL1, SLCO4C1, MICAL2, ALDH1A2, CCDC141, GAL, SACK1C, RNASE2, TGIF2LY, LELP1, SLAMF7, AGTR2, SEMA3C, LRRC31, UMODL1, SYNE3, ADGRD1, ACTA2, OR7A5, OR6P1, DAB1, ZNF813, LPL, CFAP276, SAMD3, CYP4F2, AADACL3, OR13H1, KCNU1, TUSC1, GUCY2C, GATA5, CRH, FRG2C, BTNL3, NEK5, SPOCK3, CXorf66, POM121L2, FUT5, MEP1B, HAVCR1, SERPINE3, PIGR, BMPER, TMEM72, ANKRD2, TM4SF5, NLRP4, IFNA8, HCN1, RBM20, CLIP4, DRC1, NABP1, SPAG1, LRRN4, BEND6, DYNC1I1, CST8, HIGD1B, VN1R2, SCP2D1, OR1Q1, NCR1, PNLDC1, INSC, ANGPT1, GNLY, GALNT13, YIPF7, LRRC69, PABPC5, FAM9C, ITIH3, FGF7, OASL, KRTAP22-2, AKAP17A, GSDMA, GRM7, C9orf153, LYPD2, CATSPER1, CLEC10A, HYDIN, ADAMTS15, GPR84, CD300LD, ADIG, PROX2, OR52A1, OPN5, OGN, FILIP1, DUSP15, NMUR1, FGF14, PRR16, MUC5AC, DMP1, KIR2DS4, NDOR1, MT1X, NODAL, NLRP12, FRY, RBM44, RGS9, ANGPT2, LRRC61, PDE7B, CNTNAP5, ADAM29, TNP1, TAS2R46, LEPR, ASXL3, ZNF160, ZNF713, MEIOB, CATSPERB, PPARGC1A, BCL11B, NTS, FHAD1, LYPD1, OLFML1, KLHDC8A, CCDC7, CBR3, CACNA1B, KRT20, PLCB1, NLRP8, SFMBT2, SPAG17, TMEM244, CPNE2, CP, SYCN, BTLA, SLC12A1, CXCR4, LYZL2, CD99, ACVR1C, CRIP1, C17orf78, OR7D2, DOC2B, SCD5, TTN, PSG5, KRTAP29-1, MASP1, PLXNB3, OR8J1, SOWAHA, GJA10, HNF4A, ACTG2, CAPN14, ANKRD34B, OR1C1, BTN3A2, ZNF705G, TRPC5OS, AMZ1, FOLH1, RGMB, TNNI1, FAM162B, CIDEB, MAP9, SIRPB2, SLCO1A2, ANKRD46, SLCO5A1, CAMKK1, ZNF774, ADH6, LCP1, NOG, CRHBP, TTC39C, ABCA8, HES4, AKAP14, CD300C, PCDH15, MRAP, SLC16A3, SNX31, OR13C3, UTRN, XG, IL33R, MSR1, MT1HL1, TMPRSS7, GLP2R, RGS22, OR6C65, CYP2C9, ARHGAP20, TWIST1, OR10A6, N4BP2L1, GRIA2, CAMK2A, PDZD7, CDHR4, OR5P2, BPIFA3, GOT1L1, SIRPG, CASP10, CFAP52, CYP3A7, CPA2, SYT4, ARFGEF1, HEPACAM2, PKD1L1, NAT8, ADH1B, CHRNA2, PRAMEF13, HOXB2, HOXB1, MCAM, KIR2DS3, IFNL3, PLD1, SLC3A1, TREM1, EHMT1, UGT2B15, GSAP, DEFB110, RABGAP1, FEZF2, CGA, SLC16A10, INMT, NR4A2, PRSS58, BCL11A, OR13C9, GMNC, PRSS33, ISM2, MCMDC2, NTNG1, ENTPD1, LRRC74A, EFHB, SUN5, DYNAP, TACC1, BRD3, RIPOR3, VSTM4, TRPM8, GRAP, CTSZ, NPNT, FGF13, OR51I2, SERTM2, LPAR6, KLHDC4, IFT25, ATXN1, SLIT1, CFAP210, KIR2DL4, TTR, TENM1, C5orf46, PDZRN3, MR1, WDR17, NR3C2, CCR1, RGS21, PROK1, MMP23B, LRRTM2, NDP, STARD9, CNNM1, OR56A3, KCNK16, DIO3, DPYD, TERB2, OPRM1, SNCAIP, FAM221B, CSF2, CAV1, MAMDC2, SHC3, PAX5, PEG3, PERM1, PLXNA4, ADTRP, FKTN, PRY2, TIGIT, MEP1A, TNFRSF19, TMEM233, TEKT1, WDR49, NPTX1, FOXB2, KCNJ6, CCL20, CCR2, CCNI2, ARHGAP15, EDNRA, DNAJC27, CARD6, CHRM4, LDLRAD1, CALCR, OR51F2, UROC1, NPPA, DCAF8L1, MUC2, TEX29, ACKR4, NXF2, MAGEA4, FOLR3, AMTN, SHC4, BCL3, ARHGAP6, OR9A4, GPR15, EDIL3, FETUB, AMELY, REN, RYR2, ARMCX4, TEX13A, F2RL2, KBTBD12, SLC9A9, USH2A, ZNF662, DBX2, VSX1, GIMAP7, LRRK2, FZD10, OR52A5, WLS, HBE1, MYPN, SLC41A2, P2RY14, OR6Y1, ZP4, ESPN, MILR1, SELE, OOEP, GPR148, NDST3, CAGE1, SFTPB, LPIN1, GSC, WFDC10B, CXXC4, NME8, SPAG6, CLEC1B, AKAP6, PDXK, ADAMTS6, DCAF4L1, IL18RAP, CCDC32, PROS1, GALR1, SDR9C7, TPH2, BARHL2, AKR1C1, OR4C3, FN1, VIP, DSEL, PCARE, TRIM55, SNTG1, CFAP54, SPANXA1, SAMD9L, FRS3, HS6ST3, CFAP46, HRG, PAX6, OR5M3, TUBAL3, SPPL2B, OR51A4, ADAMTSL3, CTCFL, SLITRK3, SLC39A12, ADGB, OLFM4, DCAF4L2, CELA3B, TNRC18, MYOCD, CAPN8, ANXA1, KCNA2, PSG3, SLC15A1, USP26, CDH6, IFIT2, WFDC9, OR4Q3, GOLGA1, PDZD4, C7orf33, RAP1GAP, COL28A1, CDH8, PDE4DIP, KRT40, VEGFD, LEFTY1, SEC14L3, OR12D3, SNX29, DACT1, CGREF1, C15orf62, SULF1, ABHD12B, CTLA4, SYCE1, UBTFL1, C20orf203, SLC19A3, HYPK, RXFP2, RGS4, ITPR2, OR2M4, CCN1, CCL21, RFX6, KCNJ3, TSSK4, MT1H, PLEKHM1, SBK3, CACNG7, CDRT15, GRID1, HHIPL2, SDK2, F8, CATSPERD, OR2AK2, FAM186A, ATP1B4, NCMAP, DSG3, VSNL1, APOL4, NEK7, MAGEA6, CLC, OR1L8, OR52J3, DLL4, MPP1, APOD, CCL28, SPANXN4, POU2AF1, VAV1, ZNF25, NUMB, APOL5, LRIT3, FANK1, CYP2C8, SYCP2L, LZTS1, RNF213, KCNJ15, PHF20L1, NXPE1, OR4L1, FRG2B, AKAP9, FCN2, ZNF365, MTNR1A, DENND1B, SPMIP8, RAD9B, ITGAX, PDGFB, HHLA1, GRXCR1, STIM2, ROR2, CHRM2, SPICE1, OR2K2, SCGN, FOXL2NB, MELTF, CTAG1A, PAGE2, L1CAM, NFIB, SLC35F4, EYS, DKK2, LOC100653133, CBY2, PLCL1, SIGLEC12, LGALS8, DEUP1, SCGB3A2, CDH19, P2RY8, CD177, FKBP9, OPRK1, ACOT6, LHX5, NLRC5, SOHLH2, MS4A6A, RP1L1, ZNF248, BARX1, BEST3, BBOX1, CT47A11, ADAM33, MAGEA9, OR6C1, TERB1, SPON2, AKAP3, MUC12, SGK2, GADD45B, MYH2, MSC, SOHLH1, OR4K14, PLA2R1, CLDN20, TFPI2, DDX43, TEX36, TXNDC8, RPSA, SRMS, SLC22A7, MXRA5, TAS2R10, MT1M, PIGB, PSG2, CSNK1G1, PTHLH, GARIN5B, SAXO2, MAGEA2B, DIPK2B, ANKRD31, DSG4, GLIS3, PAX1, CALCA, TSPAN19, C10orf71, IFITM10, DDAH1, SIX6, MOK, MYLK3, MAML3, CYYR1, CRPPA, CYP1B1, LRRIQ1, VGF, MINAR2, GAB3, CCL14, NEK10, UBXN10, CCDC169, KERA, CEACAM5, MED20, ACSM3, MYO16, ADAMTS1, RAET1E, CDH11, APOF, RNASE4, SLC6A15, TEX101, MMP13, ATP4B, BTN1A1, OR10S1, GATA1, OR5L1, PKD1L2, CFAP141, GFAP, CEP85L, PCGF5, ZNF568, THRB, MLNR, SLC17A2, MT1F, ZPLD1, NRK, OR6B1, MGP, SGIP1, C22orf31, SPDYE8, PSMA8, GRIN2A, GYPA, GLYATL3, SAA2, GPAT2, VSTM2A, PRF1, KCNA1, CATSPER4, PTPRQ, CFAP43, ATP6V0D2, DEFA5, EME2, CHRDL2, PHLDB3, GRIN2D, KAZALD1, PCDH10, SH3BP5L, BTK, FILIP1L, CCDC190, PLET1, CHRNA1, JHY, MYO3B, ST18, OR5M9, FGF8, CACNA1C, FBF1, PGBD4, DMRTB1, OR5I1, RASSF4, TACR1, LMO7, ROBO2, NEB, CSAG1, TMEM108, KRTAP5-3, SPINK5, GALNTL6, C12orf42, CYP4A11, RNASE13, FAM90A1, BTBD19, OR6C4, DCDC2C, PRR23B, DNAAF1, KCNAB3, DLG2, HLF, FERD3L, CCDC178, LIPF, CRYAA, PI16, RRAD, FBP2, DCHS2, HIVEP2, LRTM2, SOX1, SSMEM1, PKHD1, KLF5, PIGQ, ADGRB3, HOXA11, INSYN1, AMBN, IL17B, ACADL, MT1E, HTR2B, TPSD1, DEFB115, KLK15, MT1G, MAGEA1, CDH26, ICAM2, CIMIP5, DEFB105B, DPPA2, FAM135B, TP63, CFAP157, IFNE, LAMA3, TAS2R40, PLXNC1, TLCD2, TUT7, KCNV2, PTGFR, HEPHL1, PUS10, COL6A3, UBQLNL, LYST, MPZ, OR12D2, TMC8, MMP7, FMN2, LTN1, SHOC1, FCRL5, FSIP2, ITLN1, IGFBP7, EPPIN-WFDC6, RNASE10, PTPRR, OOSP1, MASP2, ACTC1, CDHR5, OR8K3, CLEC6A, ASCL1, TMPRSS11A, KRTAP1-5, RNASE8, PAX2, BPIFC, MAMLD1, CRISP1, GZMA, RNF152, SEL1L, ALOX5, NECTIN4, SLC25A48, DGKB, WWTR1, QTMAN, ABCD2, ARHGAP33, NLRP10, DDC, ATF6B, VIT, PRND, IL6R, RBPJL, SIGLEC1, HELT, KRTAP4-7, CCSER1, GUCA2A, TAGLN, HTR2C, SMR3B, FGFRL1, SMIM22, ANGPTL6, GIMAP2, PCDHA1, CIMAP1B, ZNF804A, CR1, GPR55, SLC22A6, KCNJ9, NLRP7, NOL4L, POLR2M, NELL1, NPFFR2, MAGIX, TRPC3, CAPS2, CASP1, TBC1D8B, KLHL41, GARIN1A, MOV10L1, VWA3B, PPFIA4, OR4F29, BIN2, POSTN, SOX15, RIMBP2, TFPI, SPTA1, REC114, EPCIP, ECM2, OR2L3, WDR88, SLC8A3, EBF3, ADARB2, KIF6, VLDLR, TMEM236, MROH2A, RFPL1, R3HDML, STOML3, TMEM212, ERBB4, OTUD4, FGF5, SEMG2, OR2W3, TRIM42, C11orf91, RALYL, CPA6, GABRP, P2RY1, DGKE, STK31, SEZ6L, ATP10D, PIGZ, OVGP1, RGN, ZNF705A, ANXA10, NPSR1, SYCP3

Column: pone.0118931.s011.xlsx-TableS8-Unnamed_4
Caption: cultured with bFGF or FGFC in long-term culture (S2, S3, S4, S5, S6, S7, **S8**)  List of 490 probes exhibiting increased expression (by 2-fold or more) under FGFC culture conditions compared with bFGF culture conditions.201B7 iPSCs were cultured in either bFGF- or FGFC-containing medium on MMC-MEF feeder cells for 50 days through 10 passages. The full array data set was deposited in the GEO databank (GSE55428).(XLSX)  Click here for additional data file
Genes (245): NT5C1B, ZFP28, PPM1L, KLK6, CFAP46, ALOX5, MN1, GPR37L1, LYPD5, RNF170, RAB33B, ZNF517, SULT2B1, ENTPD1, CCBE1, FLOT2, CFAP77, ODAPH, UBASH3B, GAS2, CXorf51A, MS4A6E, CFAP45, ZNF491, TMEM238L, PRR15L, SVOP, ABCA8, CHRM1, APOA4, CFAP276, LEUTX, GREB1L, FRG2C, CCDC121, OR7C1, ARFRP1, PDE11A, CLEC1B, VSTM2A, M1AP, OR4K2, CCDC163, DGKB, CALCA, CXCL17, MROH8, CDHR5, GLT6D1, ATOH7, GPR88, DEPP1, CLPSL1, OPRK1, STON1-GTF2A1L, TMC2, RNF39, ANKRD62, UBE3D, C3orf80, CCDC148, CCDC85A, GABRB2, KRTAP4-5, KLK12, ARMC2, KY, PPDPFL, LAPTM5, OOEP, XG, OR13C2, PCMTD1, KRT72, GPR17, CERKL, C10orf105, TRIM31, MEIOB, VHLL, SIRT4, SOWAHA, STK31, LOXHD1, CASK, EPB41L4B, CFAP54, AK7, SATL1, MT1E, LYPD2, WNT1, ZIC1, GSTA5, SCP2D1, CAPZB, ACVRL1, OR4X1, KLHL32, EBF3, CCL23, ESPNL, OR2C1, COL4A6, LYL1, GALNT13, ACBD5, MYH15, FAM47E, PHACTR3, RGS9BP, CNGA1, STMN1, MTSS1, AGFG2, MADCAM1, SPANXB1, SCNN1G, CYS1, KCNJ6, ADRA1B, MOK, PRAC2, RTL1, LPAR5, LRRTM3, ZMYND12, PRR7, CSF3, MELTF, DCDC1, UBAP1, AHRR, RIPK3, SLFNL1, MATCAP2, DDIT4, ZNF385B, MAGEA1, PDE4DIP, RNASE9, RBPJL, ZSCAN5B, MAMLD1, TRIM7, CFAP43, NANOS2, LELP1, ETV7, C15orf62, GAL3ST3, SYT12, LHPP, GPR139, LRRC1, TTC23, OR2D3, N4BP3, H1-0, MMD2, MEDAG, MEIS1, TMEM53, SMIM24, NCMAP, SGPP2, KNDC1, NKX2-4, FAHD1, RUBCN, PRODH2, ZNF366, NUTM2D, SLC4A4, KIF25, FAM47B, GUCY1B1, BST2, ZNF441, DPH6, SERPINA9, MEIOC, TMEM169, DDX60L, SNAPC5, OR4A47, DNAH8, SYNPR, DGKG, EVX2, BAALC, KRTAP4-7, ATP2A1, MYF6, AKAP14, RTBDN, CD300A, TTR, RAB6D, SERPINE3, TDRD10, PBOV1, ZNF385D, APOL6, PRDM12, KERA, NFATC2, MYOM2, TBATA, ATP10D, SLC35D4, LRRC19, NLRP3, PDE4A, PLA2G2A, WNT4, SPATA45, TPD52L3, SHISA6, SLC11A1, ADGRB3, OPCML, MTUS2, NPTX1, TPK1, GABRA2, SPX, CLIC6, TCP10L, MEPE, CCDC68, STON1, SKOR2, LEMD1, IL2RA, OR11H12, EPHA10, CCDC63, BTNL9, KRTAP10-7, GJD3, KRTAP9-4, ADGB, HNF4G, TRIM9

Column: pone.0118931.s013.xlsx-TableS10-Unnamed_5
Caption: bFGF or FGFC in long-term culture (S2, S3, S4, S5, S6, S7, S8, S9, **S10**)  List of 1,001 probes exhibiting increased expression (by 2-fold or more) under FGFC culture conditions compared with bFGF culture conditions.253G1 iPSCs were cultured in E8 Medium with either bFGF or FGFC for 36 days through 9 passages. The full array data set was deposited in the GEO databank (GSE55428).(XLSX)  Click here for additional data file
Genes (454): FMN2, SLC35D1, ARAP2, PASD1, DAZ1, G6PC1, PYGO1, SOX21, IL31RA, OR1Q1, IFT25, GSTA5, DDB1, BTBD9, TK2, SPICE1, KRTAP4-5, SPINK4, CC2D2B, PCDH15, CALML4, CALHM4, CABP7, ZNF174, DNAH8, RAPGEF1, XAGE1A, PRR22, SIGLEC1, RSPH4A, NOX1, IFNA6, SPAG6, FSD2, OR2T1, ZFHX3, HHIP, RGS9BP, HELZ2, GALR2, CLEC4M, BAAT, POLR2F, PRR14L, HS1BP3, ESR2, KRIT1, OR5AS1, ATP8A2, IQUB, NALCN, CFAP65, LDLRAD3, OR6C65, OLIG2, LAIR1, OR4N5, ITIH5, WNT7A, CCDC158, PGPEP1L, ZNF229, TUBAL3, KIF26B, CDH9, ZNF365, NKX6-1, OR6P1, GJB7, OR5M11, SCGB1D2, MFSD2B, RP1, CLDN24, MED12L, GSAP, PTCD3, PCDH7, TMEM196, CFAP299, CYP39A1, CA6, JHY, RAB44, OR4A47, FAM20A, CCDC170, ZHX1, MSC, B3GNT9, OR4X1, SLF2, HSF2BP, GFRA4, PLEKHS1, CSMD1, GJA10, GALNT9, RNASE2, MLIP, ADAM21, SLC9A4, CT55, LRRIQ1, GATA4, COL4A6, BARHL1, MYO15B, FEV, ARHGEF38, CEACAM16, SPAG17, CEND1, CBY2, SPATS1, OR56B4, KLLN, EPB41L1, BMP3, TSEN2, CXCL10, CNNM1, PLA2G1B, TM4SF1, SPACA7, GIMAP8, OVOL3, ZAR1, LCE2D, HOXC11, OR6C74, FFAR3, MUC6, PIP5K1B, ADGRG3, NYAP1, LRRTM1, APLF, LHX4, ATF7, C20orf173, SHANK2, TCIM, PRAMEF20, CST11, TRPM3, SAMD15, VWA3B, YIPF7, LANCL2, PLPPR1, LCN1, AGTPBP1, DISP3, PARD3, AKAP9, WDR31, DCAF8L1, KLF8, CBLL2, OR6C70, OR52R1, FEZF1, POLR2M, CACNA1B, PTGS1, MROH2A, GPR142, MYOM3, IHH, RIPPLY2, ZNF790, ZBTB18, DEFB105B, COL28A1, GCNT7, GNLY, PRAMEF10, OR13A1, OR1D5, PSME4, TNMD, MUC21, MICAL2, ESPN, RIMKLB, EFHB, KRTAP27-1, TRIM77, ADAMTS2, NELL1, P2RX6, NOXRED1, SLCO1A2, HUS1B, GNG10, ARSD, ASTL, TET2, GAPVD1, FBF1, ST8SIA4, KLC4, KCNU1, CDHR3, CHRNB4, SLC25A2, NOL4L, CDH6, PDE1C, AFM, NUTM2D, PGR, TEX14, INHBB, OR2B11, SUPT20HL2, OR51E2, LRRIQ4, NPSR1, ZNF496, CRACR2A, PPME1, ZIM3, RTCA, HOXD4, MUC5AC, ABRA, EPB41, MAP3K13, NPHP4, DUSP7, WDR38, SLC30A4, DNAI1, CEMIP, LY6G6C, SPINT4, SLC4A8, AGFG2, CFAP90, HESX1, THEM5, DNAH10, RNF113B, CFAP210, IL2RA, KMT5B, ZNF408, SAXO1, PCED1A, TRIM49C, ATP6V0D1, MPP1, C10orf67, TNFSF13, CIMIP5, LCE2A, CXorf51A, PSG8, VWC2, OSBP2, SSX4B, CPEB3, TNFRSF13B, TMEM215, DENND2C, PCDH8, CASQ2, RAD9B, RIPK4, SULT1E1, PDGFRA, BTN1A1, CTRL, ZMAT1, RAB3C, TBX3, NKAIN4, PTPRC, DEUP1, PODN, PRDM11, PALMD, LTBP1, N4BP2L1, ZNF546, MT1X, IGSF11, EPCIP, ATP1A1, ATXN3L, TAS2R20, CCDC62, KAT6B, KPRP, GPR75, HOXD12, OMA1, ALDOB, IPCEF1, CYP24A1, DENND2A, AGER, TMEM232, PHF12, DUX3, OR10AG1, FAAP20, PXDNL, HOXC9, TBX20, RPSA, DLK1, GRXCR1, PTCH2, TSPEAR, SATL1, BCL2L15, SOX7, TBC1D30, SLC6A15, GPR22, TRPC4, ABCA6, MTUS2, GPR35, TAS2R40, TXNL4B, PKD2L2, OR8D4, SERPINB5, STAT4, SNRPD3, LRAT, GPR32, TFAP4, SYT9, RNF212, DOCK10, LCN10, TTBK1, ATP2A1, DNAJC4, FRMD3, JAKMIP3, TAS2R1, BMP2, RFPL4B, DOK6, SHISAL1, PDYN, OR52E6, ABI3BP, USP17L7, SDR9C7, FHL5, ZPBP2, EPHA6, ZYG11A, GRID1, PITX1, ZDHHC22, MAP1A, CSTL1, DMRTB1, MUC13, CARD14, CLIP4, TSHR, APC2, OR10C1, TMEM212, DNAH1, ESR1, OR8K5, ODAD1, ZNF276, PGM5, MRPS27, CXCR2, ADGRA1, CCDC178, ADIG, MCF2L, KRT6C, NECAB1, GRAMD2A, IL36B, MYRF, FAM13C, STMN4, COL6A6, PKD1L3, ZNF783, TMEM53, TACR1, TSPYL6, HLA-DOA, C9orf43, GNAS, RLBP1, RAX2, HIPK2, ULK2, CAB39L, PCDHA1, OR52J3, SZT2, PAGE2, MAD2L2, ZNF439, FOLH1, LOC100533997, PTGFR, HYDIN, ARNT2, HORMAD1, SLC28A1, TMEM255B, PIGR, TRIM7, ALDH3B2, LYPD2, UBASH3A, ACCSL, KDM4C, CEACAM5, ANKS1B, SLC22A10, SLFN11, SLC26A11, WDR5B, PKDCC, NKX2-1, DEFB132, OR3A2, PLD5, GHRL, OR5T3, ZNF69, WNT4, FLCN, MIER1, ERG28, DPF3, ZBTB3, GLYATL3, DEFB135, SLC30A2, OR56A3, CNOT4, NLRP3, SLC6A13

Column: pone.0118931.s009.xlsx-DOWN_-_FC_08_k1_10_b_vs_09-Unnamed_4
Caption: in cells cultured with bFGF or FGFC in long-term culture (S2, S3, S4, S5, **S6**)  List of 785 probes exhibiting increased expression (by 2-fold or more) under FGFC culture conditions compared with bFGF culture conditions.KhES-1 ESCs were cultured in either bFGF- or FGFC-containing medium on MMC-MEF feeder cells for 30 days through 10 passages. The full array data set was deposited in the GEO databank (GSE55428).(XLSX)  Click here for additional data file
Genes (290): ACOD1, GPR149, TCHH, TAS2R13, WRAP53, CCNG2, SLC45A1, HTRA3, FEZF2, DNAH2, GLYAT, GPR21, USP17L8, GRXCR2, KRTAP9-3, CFH, KMT5C, NTNG1, FAM151B, DNAH9, ETDB, TRHDE, GRIN1, SNTN, KRT24, SLF2, SMIM45, HOGA1, MYZAP, EFHC2, LCNL1, HOXB2, LIPI, TINAG, GARIN1A, CAV2, SLC5A9, BAGE, REM1, HTR3D, C1QTNF1, KLRC4, LHX3, OR9A2, SPDYE8, MIEF2, OCA2, TSSK4, IGFL2, PALLD, CCDC102B, LIPN, OR1N1, UGT2B15, EGFR, GRIP2, PRICKLE4, TAAR8, AQP12A, CFAP206, TAS1R3, GABRD, FBXO24, ODAM, IL7, DDC, SLCO1A2, OR2B6, SMIM2, CLEC2A, KRTAP3-2, ANGPTL8, RTP2, TGM7, NTN3, ARHGEF38, KRTAP9-4, TPH2, HOXB9, TBX6, DNAH10, SMG7, DEFB134, CARD9, GPR142, MSS51, ZNF25, PABPN1L, MAGEC1, GIPC2, TRPM6, SLC45A2, OR2W3, PCNX4, VN1R2, CSN1S1, ODF4, CCDC63, SLC19A3, SP9, COPS9, HSFX1, RFPL2, SPTBN4, KRTAP5-10, SPX, OR2T27, ITIH2, TIRAP, NIPAL2, STEAP4, OR13H1, FAM222B, IGFN1, TYRP1, KICS2, CATIP, BPIFC, DNAH6, ELAPOR1, RP1L1, PLD1, TMEM100, MAGEA4, PLEKHD1, PDE1A, KLHL6, ALX3, CTCFL, BMP8A, TMEM231, FMN2, PLEKHG7, SHISA6, LURAP1L, TBC1D28, ANKFN1, GSDMA, ADAMTS17, OR51G2, PARP1, LCE2D, GPR45, SLC26A9, ZNF582, ADARB2, SPRR2D, KIF12, HOXC6, ALDH3A1, QRICH2, CLC, MRGPRX2, ADGRG5, STK17B, CCL3L3, TMC8, OR5P2, TSPO2, NR5A2, KRTAP20-4, NPVF, TMEM204, IL17A, FCRL2, PLA2G4F, LRTOMT, OR4A16, OR5AS1, LCE3E, LRRC45, HIGD2B, MMD2, GHRH, GRIA3, OR10G9, CELA3B, CSNK1G1, KCNA6, CIROZ, LCE1B, CYTIP, PFKL, MUC6, OR4D10, FRG2C, ESR2, PCDH9, DENND2C, KCNQ1, SAMSN1, SEC16B, FAM47A, TUBAL3, PFDN6, RETSAT, ALPI, HOXA4, CHN2, OR1D5, SH2D1A, PKP1, ENGASE, BRINP1, IL38, AADACL3, NRSN1, CAMK2B, CFAP53, CNPY1, SAMM50, CYP7A1, NLRP6, CACNA1C, HEPACAM, NHS, TREM1, TRPV6, ZNF646, MRC1, NPC1L1, CATSPERE, TDRD6, PLXNC1, PRAMEF5, ADAM21, OR4F29, MYL4, OR1A2, SLC39A8, NAT8, ACSM2B, SKOR2, C10orf90, CT45A5, ANKRD23, HYDIN, STRC, TAS2R4, HAND1, SASH1, TNFRSF1B, SOWAHB, LIPM, DNAJC14, KCNJ11, MPPED2, COXFA4L3, TNF, ARID3C, LRRC71, C1RL, UMODL1, SCGB1D1, ERN1, FCAMR, OR11G2, UBE4B, SIGLEC5, KCTD13, TAS2R9, ACBD4, C17orf67, HAO1, FAM9C, AK5, CLEC6A, KREMEN1, OR2H2, SPMIP11, GALR2, PRR16, AKR1C4, ARHGAP33, KCNQ4, SRD5A2, TM4SF5, C19orf38, FAM209B, GFRA4, TWIST2, VPS52, LYNX1, CIMAP1A, RUNX2, MGAT5B, SLC22A11, OR51A7, FAM9B, KCNQ2

Column: pone.0118931.s010.xlsx-TableS7-Unnamed_4
Caption: cells cultured with bFGF or FGFC in long-term culture (S2, S3, S4, S5, S6, **S7**)  List of 561 probes exhibiting reduced expression (by 2-fold or more) under FGFC culture conditions compared with bFGF culture conditions.KhES-1 ESCs were cultured in either bFGF- or FGFC-containing medium on MMC-MEF feeder cells for 30 days through 10 passages. The full array data set was deposited in the GEO databank (GSE55428).(XLSX)  Click here for additional data file
Genes (257): DCLRE1C, SLC22A12, OSM, RNF133, SLC11A1, A2M, POTEA, TMEM53, RHEX, ZNF546, WFDC12, TEKTIP1, PTPN7, EMX2, NR2F1, UPK3A, TAS2R16, AMELY, AKAP17A, CRYBA1, NPFFR1, CDHR4, CD37, AREG, SIGLEC10, HUNK, LINGO3, TRAPPC2, ATP6V1G3, TKTL2, GAD1, TMEM220, NXPE2, ECM2, TSPYL5, ANKRD40CL, WLS, ECT2L, CDHR5, ARMC3, FGF18, WNT8A, GID4, MUC2, CYP8B1, CLEC1B, CCR2, PLEKHH2, UTY, RBPJL, PER3, OR5B2, BCL2A1, FCRL1, TRIM50, CRISP2, TTC34, MEGF11, DGAT2L6, OR2G3, VTCN1, TMSB4Y, KRT72, DUOXA1, GRIP2, LRRC74A, SLC9A4, TBC1D30, TMEM255A, SIRPG, SH3TC1, GADL1, TEX22, UNC45B, LRIT3, PLEKHG1, OTX1, PAX6, PCDH15, TBC1D9, C1QL4, GJB5, HAAO, HEATR1, SLC22A9, FBXO47, PDE7B, ASPN, GIMAP4, PDLIM3, DNASE1L3, PRPS1, PIK3AP1, TEKT1, OGN, SET, SPATA31D4, AK9, OR4C16, FAM227A, PCDHGB6, MEIS2, CALCA, LIX1, AVIL, P4HA3, OR13C3, ZDHHC8, CXorf66, SANBR, C1orf87, PRSS54, APOL6, FAAP20, TTR, CFAP46, TRIM72, TMEM232, CCDC7, CDKL4, GATA4, C11orf86, RSPO3, SLCO4C1, IL4R, SLC5A4, CEACAM5, ZNF600, SAMD13, PAX7, TPH2, CCDC178, MROH2A, DRC10, NR2F2, GABRA4, PLXDC1, SSMEM1, PPP1R14D, SFTPB, PSG9, OR52E8, C1orf162, OR14C36, KCNA7, ADGB, ZNF366, EFCC1, CAPN8, RAX, OR4F21, GRID1, PNOC, TSEN15, RHCE, FAM167A, MAB21L4, PRSS37, LHX2, MAS1, PLD6, KCNA1, WDR97, IGSF10, GPR84, OR5T2, RGS21, TRABD2B, CHRNA2, COG6, GATA3, ACTL7A, JAKMIP3, NT5C1B, OR2K2, DLK1, SEMA4G, SP5, PRAMEF13, HFE, HTN1, DUSP29, S100A8, NFKBID, SPPL2C, MS4A4A, CTAGE1, SPAG17, GBP3, ZNF540, TRIM15, HIGD1B, CLEC4D, SMIM23, HBE1, BTBD9, HIPK4, CYP4F2, OR4A47, PRDM16, ZNF705G, ERMN, PSME4, ACKR4, GPR87, CBY3, DKK1, MUC5AC, GAS2L2, RERGL, SIRPB2, EPHA4, MPL, FAM163A, FEZF1, RUNX1, CPNE2, THSD4, GIMAP2, C12orf71, TLR10, PPEF1, KRT6C, SVEP1, EPHA7, GALP, ZHX3, TACC2, GLP1R, KIF6, APOOL, SPEF1, LHFPL7, BRINP2, OAS1, GCG, ZSCAN5B, TMEM239, BRD8, KRT35, TRIML1, MSH4, DCHS2, RGS6, CLEC9A, ZNF496, WNT9B, NCF1, WNT3A, PIEZO2, MYBPH, OR56B1, IL7R, CCSER1, OR8G1, ABI3BP, OR3A2
